Gene lists read by software from the paper's tables and supplementary files (Rummagene). Names were converted to human gene symbols, whatever the organism studied; row order is not kept.

Genes (34): POLR3G, POLR2D, POLR1C, POLR2K, POLR2G, POLR1B, POLR2C, POLR3E, POLR2I, POLR1G, POLR3K, POLR2M, POLR2J2, POLR3F, POLR3D, POLR2J3, POLR1D, POLR2J, POLR2E, POLR3GL, POLR2B, POLR1F, POLR2H, POLR1E, POLR3H, POLR2A, CRCP, POLR3B, POLR1H, POLR3A, POLR2L, POLR3C, POLR1A, POLR2F
Column: jir-18-3067.nxml-Table_1-Characteristic

Paper: PMC11883426
